Gene lists read by software from the paper's tables and supplementary files (Rummagene). Names were converted to human gene symbols, whatever the organism studied; row order is not kept.

Genes (165): KCTD12, AMMECR1, KDELR3, SEC14L3, ABHD2, KRAS, G6PD, S100A14, TM4SF1, TMEM45A, TFEB, SLC35A3, FABP6, ATP6V0A4, SLIT2, PGD, PHTF2, AP2B1, HLF, MYLK, DEFB1, FA2H, DHRS3, LAPTM4B, SPDEF, C6, MT1F, SERPINB13, ALDH1A3, JPT1, NADK, MMP10, CSTA, GPC1, AKR1B1, CYP1B1, VPS13D, CDK14, HMGN4, TALDO1, CCDC33, TENM4, ECI2, TCEAL9, ADCY2, PPP1R16B, CTNNAL1, CYP1A1, PLA1A, ALDH3A1, FXYD1, FTL, GCLC, PER1, CKB, KCNJ2, GCLM, CORO2B, MAFG, PDGFC, ITM2A, CCND2, NQO1, SOX9, TLE1, SORL1, CABYR, GALNT6, ARMCX3, SLC6A16, FOLH1, TXN, CDC14B, RNFT2, AKR1C1, MANSC1, S100A10, FUT3, TXNRD1, GULP1, SULF1, RNASE4, CEACAM6, FTH1, CX3CL1, SLC35A1, CYP4F11, CHST4, PTK6, C14orf132, CEACAM5, CA12, FKBP11, TTC39A, SLC7A11, TPBG, TCN1, CENPM, AKR1C2, NFKBIA, MUC5AC, MT1X, ABCC1, FAM107A, PIR, MT1G, COL9A2, TNS1, AKR1B10, PLA2G10, CBR1, AGR2, TBC1D16, GADD45B, TMCC1, AZGP1, TFF3, SRPX2, TTC3, AKR1C3, CLDN10, PDE4DIP, FUT6, CEP15, TXNDC5, APOC1, STEAP3, S100P, ABCB6, SMURF2, AACS, GNE, MSMB, TKT, GPX2, NKX3-1, SMPDL3A, IDS, GMDS, SCD, PRDX1, UGT1A6, BCL2L13, UPK1B, GORASP2, ATP2A3, DHX35, FOLR1, ADH7, LYPLA1, SCGB1A1, ME1, GALE, MAOB, TSC22D3, IMPA2, TMPRSS4, TENT5C, GABARAPL1, DPYSL3, HTATIP2, TNS3, GALNT7, PSD3, GALNT12
Column: gb-2007-8-9-r201-S1.xls-Sheet1-Gene_Symbol
Caption: additional data are available with the online version of this paper. Additional data file **1**  Additional data file 1For each gene the following information is given: the Affymetrix identification, the HUGO gene symbol, the direction of the change (up- or down-regulated in current smokers with respect to never smokers), the gene classification based on behavior of former smokers, and the percent reversibility  Click here for file

Paper: PMC2375039
